Paper: PMC3910277
Gene lists read by software from the paper's tables and supplementary files (Rummagene). Names were converted to human gene symbols, whatever the organism studied; row order is not kept.

Column: fgene-05-00014.nxml--Direct_targets
Caption: Table **1**  List of miRNAs dysregulated in GSCsCTGFCAB39CLDN11CASP3, BLCAP, MXD1CDK6MET, NOTCH1, NOTCH2, CDK6CXCR4SNAI2SOX4, EPHB2BMI1, SUZ12
Genes (6): CLDN11, CAB39, CXCR4, CDK6, SNAI2, CCN2
